Gene lists read by software from the paper's tables and supplementary files (Rummagene). Names were converted to human gene symbols, whatever the organism studied; row order is not kept.

Genes (6): APP, FUS, HTT, MAPT, PARK7, SNCA
Column: CMJ-131-2216.nxml--Target_genes
Caption: presenilin-1 (PS1), PS2, and tau protein genes. The genes can be regulated by miRNA [**Table 1**]  miRNAs in neurodegeneration diseasesAPPMAPTSNCADJ-1HTTFUSMotoneurons 218DKO

Paper: PMC6144844
